Paper: PMC7205035 (part 2 of 3)
Gene lists read by software from the paper's tables and supplementary files (Rummagene). Names were converted to human gene symbols, whatever the organism studied; row order is not kept.

Column: DataSheet_1.xlsx-Sheet2-Unnamed_2
Genes (2368): ADA2 ADGRL1 ADGRL2 AFDN AIMP2 ANOS1 ARFGEF3 ATP5F1B BEX3 BLTP1 BORCS5 BORCS8 BTBD8 C1orf35 CARMIL1 CAVIN1 CAVIN3 CCT5 CGAS CIP2A CKB COXFA4 COXFA4L2 CPT1B CRACD CTSD DDAH2 DNAAF11 DSTN ECI2 ECPAS ELAPOR1 ELP1 FASTKD2 FERMT2 GCN1 GRM7 GRM8 GSTP1 GTPBP2 GTPBP4 GTSE1 GTSF1 GUCY1A2 GUCY1B1 GUCY2F GYS1 GZMA GZMK H1-0 H1-1 H1-10 H1-2 H1-3 H1-4 H1-5 H1-6 H2AC1 H2AC18 H2AC4 H2AX H2AZ1 H2BC13 H2BC21 H2BC3 H2BC9 H3-3A H3-3B H3-4 H3-5 H3C1 H3C13 H3C14 H3C15 H3C3 H3C6 H4C1 H4C11 H4C14 H4C16 H4C6 H6PD HABP4 HACD3 HACE1 HACL2 HADH HADHB HAGH HAL HAND1 HAND2 HAP1 HARS1 HAT1 HAUS1 HAUS4 HAVCR2 HAX1 HBA1 HBEGF HCFC1 HCK HCLS1 HCN1 HDAC1 HDAC2 HDAC3 HDAC4 HDAC5 HDAC6 HDAC7 HDAC8 HDAC9 HDDC3 HDGF HDGFL2 HDHD5 HDLBP HEATR1 HEATR3 HEBP1 HECTD1 HECTD4 HECW1 HELLS HEMGN HERC2 HERC4 HERC5 HES1 HEXD HEXIM1 HEXIM2 HFE HGD HGF HGS HHAT HHATL HHIP HIBADH HIBCH HIC1 HIF1A HIF1AN HINT1 HIP1R HIPK1 HIPK2 HIPK3 HIRA HIRIP3 HIVEP1 HIVEP2 HK1 HK2 HLA-B HLA-C HLA-DPA1 HLA-DQA1 HLA-DRA HLA-G HLF HM13 HMBOX1 HMBS HMG20A HMGA1 HMGA2 HMGB1 HMGB2 HMGB3 HMGCS1 HMGN1 HMGN2 HMMR HMOX1 HMOX2 HNF1A HNF1B HNF4A HNRNPA0 HNRNPA1 HNRNPA2B1 HNRNPA3 HNRNPAB HNRNPC HNRNPCL1 HNRNPD HNRNPDL HNRNPF HNRNPH1 HNRNPH2 HNRNPH3 HNRNPK HNRNPL HNRNPM HNRNPR HNRNPU HNRNPUL1 HOGA1 HOMER1 HOMER2 HOOK1 HOOK2 HOPX HOXA5 HOXB1 HOXB3 HOXC13 HOXC6 HOXD10 HOXD11 HOXD3 HOXD8 HOXD9 HP HP1BP3 HPCA HPCAL1 HPF1 HPRT1 HPS3 HPS5 HPS6 HPX HR HRAS HRH3 HRNR HS6ST1 HS6ST2 HSBP1 HSCB HSD17B1 HSD17B10 HSD17B11 HSD17B12 HSD17B14 HSD17B3 HSD17B4 HSD17B6 HSD3B7 HSDL2 HSF1 HSF2 HSF2BP HSF4 HSH2D HSP90AA1 HSP90AB1 HSP90B1 HSPA12A HSPA1A HSPA1B HSPA1L HSPA2 HSPA4 HSPA4L HSPA5 HSPA6 HSPA8 HSPA9 HSPB1 HSPB2 HSPB3 HSPBP1 HSPD1 HSPE1 HSPG2 HSPH1 HTATSF1 HTR1A HTR1B HTR2A HTR2B HTR2C HTR3A HTR3C HTR5A HTR6 HTRA2 HTT HUNK HUWE1 HYAL2 HYAL3 HYOU1 IARS2 IBTK ICA1 ICA1L ICAM1 ICAM5 ID1 ID2 IDE IDH1 IDH2 IDH3A IDH3B IDH3G IDI1 IDS IFI16 IFIT3 IFITM3 IFNL1 IFNLR1 IFRD1 IFT27 IGBP1 IGF1R IGF2BP1 IGF2BP2 IGF2BP3 IGF2R IGFBP1 IGFBP2 IGFBP4 IGFBP6 IGL IGLL1 IGSF21 IGSF22 IKBIP IKBKB IKBKE IKBKG IKZF1 IKZF2 IKZF3 IL10 IL13RA2 IL16 IL17B IL1A IL1B IL1R2 IL1RAPL1 IL20 IL20RA IL25 IL2RA IL34 IL6 IL6ST IL7R IL9 ILF2 ILF3 ILK ILKAP IMMT IMP3 IMPA1 IMPACT IMPDH1 IMPDH2 INA INF2 ING1 INMT INO80 INO80B INO80E INPP1 INPP5J INPPL1 INS INSIG1 INSL6 INSR INSYN1 INTS13 INVS IP6K1 IPO11 IPO4 IPO5 IPO7 IPO8 IPO9 IPPK IQCB1 IQCE IQCN IQGAP1 IQGAP2 IQGAP3 IQSEC1 IQSEC2 IRAG1 IRAK1 IRAK1BP1 IREB2 IRF1 IRF2BPL IRF7 IRS1 IRS4 ISCU ISG15 ISOC1 IST1 ISYNA1 ITCH ITGA1 ITGA2 ITGA2B ITGA3 ITGA4 ITGA5 ITGA6 ITGA7 ITGA8 ITGA9 ITGAE ITGAV ITGB1 ITGB1BP1 ITGB1BP2 ITGB2 ITGB3 ITGB3BP ITGB5 ITGB6 ITGB7 ITIH2 ITIH4 ITM2B ITM2C ITPA ITPKB ITPR1 ITPR2 ITPR3 ITPRID2 ITPRIP ITSN1 ITSN2 IVD IVL JADE1 JAG2 JAGN1 JAK1 JAK2 JAK3 JAKMIP1 JAM2 JAM3 JCAD JHY JMY JOSD1 JOSD2 JPH1 JPH4 JPT1 JRK JSRP1 JUN JUNB JUP KALRN KANK1 KANK2 KARS1 KAT2A KAT2B KAT5 KAT6A KAT7 KATNA1 KATNB1 KBTBD7 KCNA1 KCNA2 KCNA3 KCNA4 KCNA5 KCNAB1 KCNAB2 KCNAB3 KCNB1 KCNB2 KCNC1 KCND1 KCND2 KCND3 KCNE1 KCNE2 KCNE5 KCNF1 KCNG1 KCNG2 KCNG3 KCNG4 KCNH1 KCNH2 KCNIP2 KCNIP3 KCNJ1 KCNJ10 KCNJ12 KCNJ15 KCNJ16 KCNJ2 KCNJ4 KCNJ5 KCNK1 KCNMA1 KCNMB1 KCNMB2 KCNMB3 KCNMB4 KCNN1 KCNN2 KCNN3 KCNN4 KCNQ2 KCNS3 KCNV1 KCNV2 KCTD1 KCTD10 KCTD12 KCTD15 KCTD18 KCTD21 KCTD3 KCTD4 KCTD5 KCTD6 KCTD9 KDELR1 KDF1 KDM1A KDM3B KDM4A KDM4B KDM4C KDM4D KDM5B KDM5C KDM6A KDM6B KDR KEAP1 KERA KHDC4 KHDRBS1 KHDRBS3 KHSRP KIAA0513 KIAA0753 KIAA1191 KIAA1217 KIAA1328 KIAA1549 KIAA1671 KIAA1958 KIAA2013 KIDINS220 KIF11 KIF13B KIF17 KIF18B KIF1A KIF1B KIF20B KIF21A KIF21B KIF22 KIF26B KIF2A KIF3A KIF3B KIF4A KIF5A KIF5B KIF5C KIFAP3 KIFBP KIFC1 KIFC2 KIFC3 KIR2DL1 KIR2DL4 KIR3DL1 KIR3DL2 KIR3DL3 KISS1R KIT KLC1 KLC2 KLC3 KLC4 KLF1 KLF4 KLF5 KLF8 KLHDC8B KLHL1 KLHL11 KLHL13 KLHL17 KLHL24 KLHL36 KLHL38 KLHL5 KLHL7 KLK5 KLRD1 KLRG1 KMT2A KMT2D KMT5C KNDC1 KNG1 KNL1 KNTC1 KPNA1 KPNA2 KPNA3 KPNA4 KPNA6 KPNB1 KPRP KRABD3 KRAS KREMEN1 KREMEN2 KRI1 KRR1 KRT1 KRT10 KRT14 KRT15 KRT16 KRT17 KRT18 KRT19 KRT2 KRT20 KRT23 KRT24 KRT27 KRT5 KRT6A KRT6B KRT73 KRT75 KRT76 KRT77 KRT78 KRT8 KRT80 KRT9 KRTAP15-1 KRTAP19-3 KRTAP19-5 KRTAP19-7 KRTAP23-1 KRTAP6-1 KRTAP6-2 KRTAP8-1 KSR1 KSR2 KTN1 KXD1 KYNU L1TD1 L3MBTL2 L3MBTL3 L3MBTL4 LACTB2 LAD1 LAGE3 LAMA1 LAMA2 LAMA5 LAMB1 LAMB2 LAMB3 LAMC1 LAMC2 LAMP1 LAMP2 LAMP5 LAMTOR1 LAMTOR3 LAMTOR5 LANCL1 LANCL2 LAP3 LARP1 LARP4 LARP7 LARS1 LARS2 LAS1L LASP1 LATS1 LATS2 LBR LCA5 LCA5L LCK LCLAT1 LCN1 LCN2 LCP1 LDB1 LDB3 LDHA LDHAL6A LDHB LDLRAP1 LEF1 LEMD2 LENG8 LEO1 LETM1 LGALS1 LGALS14 LGALS3 LGALS3BP LGALS7 LGALS8 LGALS9 LGALS9C LGI1 LGR4 LGR5 LHFPL5 LHX6 LIG1 LIG3 LIG4 LILRB4 LIMA1 LIMCH1 LIMD1 LIMK1 LIMS2 LIN7A LIN7B LIN7C LLGL1 LLGL2 LMAN1 LMF2 LMNA LMNB1 LMNB2 LMO1 LMO2 LMO3 LMO7 LMX1B LNPK LNX1 LNX2 LONP1 LONP2 LONRF1 LOXL3 LPA LPAR1 LPAR4 LPCAT1 LPCAT2 LPGAT1 LPL LPP LPXN LRBA LRCH3 LRFN1 LRFN2 LRIF1 LRIT1 LRIT2 LRIT3 LRP1 LRP12 LRP1B LRP2 LRP2BP LRP5 LRP6 LRP8 LRPAP1 LRPPRC LRRC1 LRRC10B LRRC26 LRRC40 LRRC47 LRRC4C LRRC55 LRRC57 LRRC59 LRRC7 LRRC71 LRRC73 LRRFIP1 LRRFIP2 LRRIQ1 LRRIQ4 LRRK1 LRRK2 LRRTM1 LRRTM2 LRRTM3 LRRTM4 LRSAM1 LSM11 LSM12 LSP1 LSR LSS LTB4R2 LTBP1 LTBP2 LTBP3 LTBP4 LTF LTV1 LUC7L2 LUC7L3 LURAP1 LURAP1L LUZP1 LXN LY86 LY96 LYN LYPD3 LYPD4 LYPD6B LYPLA2 LYPLAL1 LYST LYVE1 LYZ LZTFL1 LZTS1 LZTS2 M6PR MAB21L2 MACC1 MACF1 MACROD1 MACROH2A1 MAD1L1 MAD2L1 MAD2L2 MAEA MAGEA1 MAGEA11 MAGEA3 MAGEA4 MAGEA6 MAGEB4 MAGED1 MAGED2 MAGEE1 MAGI1 MAGI2 MAGI3 MAGOHB MAGT1 MAIP1 MAL MALL MAML1 MAN2A2 MAN2C1 MANBAL MANSC1 MAOB MAP1A MAP1B MAP1LC3A MAP1LC3B MAP2 MAP2K1 MAP2K2 MAP2K3 MAP2K4 MAP2K5 MAP2K6 MAP2K7 MAP3K1 MAP3K10 MAP3K11 MAP3K14 MAP3K2 MAP3K3 MAP3K4 MAP3K5 MAP3K6 MAP3K7 MAP4 MAP4K1 MAP4K4 MAP6 MAP7 MAPK1 MAPK10 MAPK12 MAPK13 MAPK14 MAPK1IP1L MAPK3 MAPK4 MAPK6 MAPK7 MAPK8 MAPK8IP1 MAPK8IP2 MAPK8IP3 MAPK9 MAPKAP1 MAPKAPK3 MAPRE1 MAPRE2 MAPRE3 MAPT MARCHF10 MARCHF11 MARCHF2 MARCHF5 MARCHF9 MARCKS MARCKSL1 MARK2 MARK3 MARK4 MARVELD2 MAS1 MASP2 MAST1 MAST2 MAST3 MAT2A MATK MATN2 MATR3 MAVS MAZ MB21D2 MBD2 MBD3 MBNL3 MBP MBTPS1 MCAM MCC MCCC2 MCL1 MCM10 MCM2 MCM3 MCM4 MCM5 MCM6 MCM7 MCMBP MCPH1 MCRS1 MDC1 MDFI MDH1 MDH2 MDK MDM2 MDM4 MDN1 ME1 ME2 MECOM MECP2 MED1 MED12 MED12L MED15 MED16 MED17 MED21 MED24 MED25 MED28 MED30 MED4 MED6 MED8 MED9 MEF2A MEF2D MEGF10 MEGF6 MEGF8 MEN1 MEOX1 MEOX2 MEP1A MEPE MESD MESP2 MET METAP1 METAP2 METTL1 METTL14 METTL23 METTL2B MEX3C MFF MFHAS1 MFN1 MFN2 MFSD11 MFSD12 MFSD8 MGAT4C MGME1 MGMT MGRN1 MGST1 MGST3 MIA2 MIA3 MIB1 MICALL1 MICOS13 MICU1 MID1 MID2 MIEF2 MIF MINK1 MINPP1 MIP MIPEP MIPOL1 MIS12 MISP MKI67 MKNK2 MKRN1 MLC1 MLH1 MLKL MLLT1 MLLT10 MLLT3 MLLT6 MLPH MLST8 MMGT1 MMP13 MMP9 MMRN2 MMS19 MN1 MNS1 MNT MOAP1 MOB1B MOB3C MOG MOGS MORF4L1 MORF4L2 MORN3 MOS MOV10 MPC2 MPDZ MPG MPHOSPH10 MPHOSPH6 MPHOSPH8 MPP2 MPP3 MPP7 MPRIP MPZ MPZL1 MRE11 MRFAP1 MRGBP MRI1 MRM1 MRNIP MROH1 MRPL10 MRPL11 MRPL12 MRPL13 MRPL14 MRPL16 MRPL19 MRPL2 MRPL20 MRPL21 MRPL22 MRPL23 MRPL27 MRPL28 MRPL37 MRPL38 MRPL39 MRPL4 MRPL43 MRPL44 MRPL47 MRPL49 MRPL55 MRPL58 MRPL9 MRPS10 MRPS12 MRPS15 MRPS16 MRPS18A MRPS18B MRPS2 MRPS21 MRPS22 MRPS23 MRPS25 MRPS26 MRPS27 MRPS28 MRPS31 MRPS34 MRPS35 MRPS5 MRPS6 MRPS7 MRPS9 MRTFA MRTFB MS4A4A MSANTD3 MSANTD4 MSH2 MSH5 MSH6 MSI1 MSL1 MSN MSRB2 MSRB3 MSS51 MST1R MSTO1 MT-ATP6 MT-ATP8 MT-ND2 MT-ND4 MTA1 MTA2 MTA3 MTAP MTARC1 MTCH1 MTCH2 MTDH MTG1 MTHFD1 MTHFD1L MTHFD2 MTMR2 MTMR3 MTNR1A MTNR1B MTOR MTPN MTREX MTUS1 MTX3 MUC1 MUCL1 MUS81 MUTYH MX1 MYBBP1A MYBPC3 MYC MYCBP2 MYCBPAP MYD88 MYDGF MYEF2 MYF5 MYH1 MYH10 MYH11 MYH14 MYH15 MYH2 MYH3 MYH7 MYH7B MYH9 MYL1 MYL11 MYL12A MYL12B MYL2 MYL3 MYL6 MYL6B MYL9 MYLIP MYLK MYNN MYO10 MYO15A MYO16 MYO18A MYO19 MYO1B MYO1C MYO1D MYO1E MYO1F MYO1H MYO5A MYO5B MYO5C MYO6 MYO7A MYO9A MYO9B MYOC MYOCD MYOD1 MYOG MYPN MYPOP MYRIP MYSM1 MYT1L MZT1 N4BP1 NAA10 NAA15 NAA16 NAA20 NAA25 NAA50 NACA NACA2 NACC1 NAE1 NAF1 NAIP NAMPT NANOG NANS NAP1L1 NAP1L4 NAPA NAPB NAPG NAPRT NARS1 NASP NAT1 NAT10 NAT2 NAT9 NATD1 NAV1 NAV2 NBEA NBEAL1 NBEAL2 NBL1 NBN NBR1 NCALD NCAM1 NCAN NCAPD3 NCAPG NCAPG2 NCBP1 NCBP3 NCCRP1 NCDN NCF1 NCF2 NCK1 NCK2 NCKAP1 NCKAP5 NCKIPSD NCLN NCOA1 NCOA2 NCOA3 NCOA4 NCOR1 NCOR2 NCS1 NCSTN NDC80 NDE1 NDEL1 NDN NDNF NDRG1 NDRG2 NDRG3 NDUFA10 NDUFA12 NDUFA13 NDUFA5 NDUFA6 NDUFA9 NDUFAF3 NDUFAF5 NDUFAF7 NDUFB10 NDUFB4 NDUFB8 NDUFB9 NDUFS1 NDUFS2 NDUFS3 NDUFS4 NDUFS7 NDUFS8 NDUFV1 NDUFV3 NEB NEBL NECAB2 NECAP1 NECTIN1 NECTIN2 NECTIN3 NECTIN4 NEDD1 NEDD4 NEDD4L NEDD9 NEFH NEFL NEFM NEIL3 NEK1 NEK2 NEK4 NEK6 NEK8 NEK9 NELFB NELFCD NELL1 NELL2 NEMF NENF NEO1 NES NET1 NETO1 NEU4 NEURL2 NEURL4 NEUROD1 NEUROG2 NEXN NF1 NF2 NFATC1 NFATC2 NFATC4 NFE2 NFE2L2 NFKB1 NFKB2 NFKBIA NFKBIE NFRKB NFS1 NFU1 NGDN NGF NGFR NHLRC2 NHP2 NHS NHSL1 NHSL3 NIBAN2 NID1 NID2 NIF3L1 NIFK NINJ2 NINL NIPSNAP1 NIPSNAP2 NKAIN1 NKAP NKD2 NKG7 NKPD1 NKRF NKX2-1 NKX2-2 NKX2-5 NLGN1 NLGN2 NLGN3 NLGN4X NLK NLRP12 NLRP2 NMB NMD3 NME1 NME1-NME2 NME2 NME4 NME7 NMNAT1 NMNAT2 NMT1 NMT2 NMU NNT NOC4L NOD1 NOD2 NOL10 NOL3 NOL9 NOLC1 NOMO1 NOMO2 NONO NOP56 NOP58 NOS1 NOS1AP NOS2 NOS3 NOSIP NOTCH1 NOTCH2 NOTCH2NLA NOTCH3 NOTCH4 NOXA1 NPAS2 NPAS4 NPAT NPC1 NPEPPS NPHP1 NPHP4 NPLOC4 NPM1 NPPA NPRL2 NPTN NPTX1 NPTX2 NPTXR NPY NPY2R NPY5R NR0B1 NR1D1 NR1H2 NR1H3 NR1H4 NR2C1 NR2C2 NR2E1 NR2F6 NR3C1 NR3C2 NR4A1 NR4A2 NR5A1 NR5A2 NRAS NRBP1 NRCAM NRG3 NRIP1 NRIP3 NRM NRN1 NRXN1 NRXN2 NRXN3 NSA2 NSD1 NSD2 NSD3 NSDHL NSF NSFL1C NSL1 NSRP1 NSUN2 NSUN4 NT5DC1 NT5DC2 NT5E NTHL1 NTN1 NTNG2 NTPCR NTRK1 NTRK2 NTRK3 NUAK1 NUB1 NUBP2 NUCB1 NUCLEOLIN NUDC NUDCD1 NUDCD2 NUDCD3 NUDT19 NUDT2 NUDT21 NUDT3 NUDT4 NUDT5 NUFIP1 NUFIP2 NUMA1 NUMB NUMBL NUP107 NUP133 NUP153 NUP155 NUP160 NUP188 NUP205 NUP214 NUP37 NUP50 NUP54 NUP62 NUP62CL NUP88 NUP93 NUP98 NUTF2 NXF1 NXN NXPH1 NXPH3 NYX OARD1 OAT OBI1 OBP2A OBSCN OBSL1 OC90 OCA2 OCIAD2 OCLN OCRL ODF2 OFD1 OGA OGDH OGG1 OGT OIP5 OLA1 OLFM1 OLFM2 OLFM3 OLFML1 OLFML3 OLIG1 OLIG2 ONECUT3 OPA1 OPALIN OPRD1 OPRK1 OPRL1 OPRM1 OPTN OR2K2 OR2T10 OR52R1 ORAI1 ORAI2 ORC2 ORC3 OS9 OSBP OSBP2 OSBPL2 OSBPL9 OSGEP OSGIN1 OSTC OSTF1 OSTM1 OTUB1 OTUB2 OTUD1 OTUD4 OTUD5 OTUD6B OTUD7B OVOL2 OXA1L OXCT1 OXER1 OXR1 OXSR1 OXT P2RX2 P2RY6 P4HB PA2G4 PAAF1 PABPC1 PABPC1L PABPC3 PABPC4 PABPC4L PABPN1 PACRG PACS1 PACSIN1 PACSIN2 PADI4 PAF1 PAFAH1B1 PAFAH1B2 PAFAH1B3 PAG1 PAICS PAIP1 PAK1 PAK1IP1 PAK2 PAK4 PAK5 PAK6 PALLD PALM PALM2AKAP2 PALM3 PALS1 PAN2 PAPOLG PAPSS1 PAPSS2 PARD3 PARD6A PARD6B PARG PARK7 PARL PARP1 PARP11 PARP16 PARP2 PARP3 PARVA PASK PATE2 PATJ PAX3 PAX5 PAX6 PAX7 PAX8 PAXIP1 PBDC1 PBK PBRM1 PBX1 PBX3 PBX4 PBXIP1 PC PCBD1 PCBD2 PCBP1 PCBP2 PCBP3 PCCA PCCB PCDH1 PCDH10 PCDH15 PCDHA1 PCDHA10 PCDHA11 PCDHA12 PCDHA13 PCDHA2 PCDHA4 PCDHA6 PCDHA7 PCDHA8 PCDHA9 PCDHAC2 PCDHB11 PCDHB16 PCDHGA1 PCDHGA3 PCDHGA5 PCDHGA7 PCDHGB1 PCDHGB2 PCDHGB4 PCDHGC3 PCGF6 PCK1 PCK2 PCLO PCM1 PCMT1 PCNA PCNP PCNX3 PCP2 PCSK1N PCSK2 PCSK5 PCSK6 PCSK9 PCYOX1 PCYT1A PCYT2 PDAP1 PDCD2 PDCD4 PDCD5 PDCD6 PDCD6IP PDCL PDE12 PDE1A PDE2A PDE4A PDE4B PDE4D PDE4DIP PDE5A PDF PDGFD PDGFRA PDGFRB PDHA1 PDHB PDIA3 PDIA4 PDIA6 PDLIM1 PDLIM5 PDLIM7 PDPK1 PDS5A PDX1 PDXDC1 PDXK PDXP PDYN PDZD2 PDZK1 PDZRN3 PEA15 PEAK1 PEAR1 PEBP1 PECAM1 PELO PENK PES1 PEX19 PEX5 PEX5L PFAS PFDN2 PFKFB1 PFKL PFKM PFKP PFN1 PFN2 PGAM1 PGAM2 PGAM5 PGAP2 PGAP3 PGD PGK1 PGK2 PGLS PGM1 PGM2 PGM2L1 PGM3 PGP PGR PGRMC2 PHACTR1 PHACTR2 PHACTR4 PHB1 PHB2 PHF10 PHF12 PHF14 PHF19 PHF20 PHF20L1 PHF6 PHF8 PHGDH PHIP PHLDA3 PHLDB2 PHLDB3 PHLPP1 PHPT1 PHYHIP PI4KA PI4KB PIANP PIAS1 PIAS2 PIAS3 PIAS4 PIBF1 PICALM PICK1 PIGN PIGO PIGP PIGT PIGU PIH1D1 PIK3AP1 PIK3C2A PIK3C3 PIK3CA PIK3CB PIK3CG PIK3R1 PIK3R4 PIKFYVE PIM1 PIN1 PINK1 PINX1 PIP PIP4K2B PIP5K1A PIP5K1C PISD PITPNB PITPNM1 PITPNM2 PITPNM3 PITRM1 PITX2 PIWIL1 PIWIL4 PJA1 PKD1 PKD2 PKIA PKLR PKM PKN1 PKN2 PKN3 PKP1 PKP2 PKP3 PKP4 PLA2G10 PLA2G4A PLA2G5 PLAC9 PLAGL1 PLAT PLAU PLB1 PLCB1 PLCB2 PLCB3 PLCB4 PLCG1 PLCG2 PLCH2 PLCZ1 PLD1 PLD2 PLD3 PLEC PLEKHA1 PLEKHA2 PLEKHA5 PLEKHA6 PLEKHA7 PLEKHB1 PLEKHF2 PLEKHG3 PLEKHG5 PLEKHH3 PLEKHO2 PLG PLIN3 PLK1 PLK2 PLK3 PLN PLOD1 PLP1 PLPBP PLPP3 PLPP4 PLPP6 PLS1 PLS3 PLSCR1 PLSCR3 PMCH PMEPA1 PML PMM1 PMPCA PMS2 PMVK PNCK PNKD PNKP PNLDC1 PNLIPRP1 PNMA1 PNMA2 PNN PNO1 PNOC PNP PNPO PNRC1 PNRC2 POC1A POF1B POFUT1 POGZ POLA1 POLB POLD1 POLD2 POLDIP3 POLE POLE4 POLG POLG2 POLL POLR1B POLR1C POLR1E POLR2A POLR2B POLR2E POLR2H POLR2L POLR2M POLR3A POLR3C POLR3D POLR3F POLRMT POM121 POMC POMGNT1 POMGNT2 POMK POMP POMT1 POMT2 POP1 POP4 POT1 POTEE POTEI POU3F2 POU3F3 POU4F2 POU5F1 POU6F2 PPA1 PPA2 PPAN-P2RY11 PPARG PPARGC1A PPAT PPEF2 PPFIA1 PPFIA2 PPFIA3 PPFIA4 PPFIBP1 PPHLN1 PPIA PPIB PPID PPIE PPIF PPIG PPIH PPIL1 PPIL4 PPL PPM1A PPM1E PPM1F PPM1G PPM1H PPME1 PPP1CA PPP1CB PPP1CC PPP1R12A PPP1R12B PPP1R12C PPP1R13B PPP1R13L PPP1R14A PPP1R15A PPP1R18 PPP1R37 PPP1R3C PPP1R7 PPP1R8 PPP1R9A PPP1R9B PPP2CA PPP2CB PPP2R1A PPP2R2A PPP2R2B PPP2R3A PPP2R5A PPP2R5D PPP3CA PPP3CB PPP4C PPP4R1 PPP4R3A PPP5C PPP6C PPP6R2 PPP6R3 PPT1 PPT2 PPTC7 PRAG1 PRAME PRAMEF4 PRC1 PRDM10 PRDM14 PRDM16 PRDM4 PRDX1 PRDX2 PRDX3 PRDX5 PRDX6 PRELP PREPL PREX1 PRG4 PRKAA1 PRKAB1 PRKACA PRKACB PRKACG PRKAR1A PRKAR1B PRKAR2A PRKAR2B PRKCA PRKCB PRKCD PRKCG PRKCH PRKCI PRKCSH PRKCZ PRKD1 PRKD2 PRKD3 PRKDC PRKG1 PRKG2 PRKN PRKRA PRLHR PRMT1 PRMT3 PRMT5 PRMT6 PRMT7 PRNP PROK2 PROKR2 PROM1 PROM2 PROP1 PROX1 PRPF18 PRPF19 PRPF31 PRPF38B PRPF40A PRPF6 PRPF8 PRPH PRPS1 PRPSAP1 PRPSAP2 PRR35 PRR5 PRRC2B PRRC2C PRRT1 PRRT2 PRSS21 PRSS23 PRSS37 PRSS8 PRTFDC1 PRX PRXL2C PSAT1 PSCA PSEN1 PSEN2 PSENEN PSG8 PSKH1 PSMA1 PSMA2 PSMA3 PSMA4 PSMA5 PSMA6 PSMA7 PSMA8 PSMB1 PSMB2 PSMB3 PSMB4 PSMB5 PSMB6 PSMB7 PSMC1 PSMC2 PSMC3 PSMC3IP PSMC4 PSMC5 PSMC6 PSMD1 PSMD10 PSMD11 PSMD12 PSMD13 PSMD14 PSMD2 PSMD3 PSMD4 PSMD5 PSMD6 PSMD7 PSMD8 PSMD9 PSME1 PSME2 PSME3 PSMG1 PSPC1 PSRC1 PSTPIP2 PTBP1 PTBP3 PTCD3 PTCH1 PTCH2 PTEN PTGDR PTGDS PTGER3 PTGES3 PTGFR PTGIR PTGR2 PTGS1 PTGS2 PTH PTH1R PTK2 PTK2B PTK6 PTK7 PTMA PTN PTP4A1 PTP4A3 PTPA PTPN1 PTPN11 PTPN12 PTPN13 PTPN14 PTPN2 PTPN21 PTPN23 PTPN3 PTPN5 PTPN6 PTPN9 PTPRA PTPRB PTPRC PTPRCAP PTPRD PTPRE PTPRF PTPRG PTPRH PTPRJ PTPRK PTPRM PTPRN PTPRO PTPRQ PTPRR PTPRS PTPRT PTPRU PTPRZ1 PTRH1 PTRH2 PTTG1 PTX4 PUF60 PUM1 PURA PUS7 PVR PXDC1 PXDN PXN PYCARD PYCR1 PYCR2 PYCR3 PYGB PYGL PYGM PYGO1 PYGO2 PYHIN1 PYM1 PZP QPCTL QPRT QRICH1 QRSL1 QSOX2 RAB10 RAB11A RAB11B RAB11FIP2 RAB11FIP4 RAB12 RAB13 RAB14 RAB15 RAB1A RAB1B RAB21 RAB27A RAB27B RAB29 RAB2B RAB32 RAB35 RAB38 RAB3A RAB3B RAB3C RAB3D RAB3GAP2 RAB3IL1 RAB40B RAB41 RAB5A RAB5B RAB5C RAB6A RAB7A RAB8A RAB8B RAB9A RABAC1 RABEP1 RABEP2 RABGEF1 RABGGTB RAC1 RAC2 RAC3 RACGAP1 RACK1 RAD1 RAD17 RAD18 RAD21 RAD23A RAD23B RAD50 S100B SHTN1 SLC61A1 SLC71A2 SLC75A1 STAB2 STN1 STXBP2 TDRD9 TENT4A TENT4B TMEM131L TMT1B TOMM22 UBE2N VCL VIRMA YWHAB

Column: DataSheet_1.xlsx-Sheet2-Unnamed_4
Genes (2004): AFG2A BLOC1S1 BLTP3B CDC50B CEMIP2 CHTF18 CIMIP4 CNOT12 DCAF1 DENND2B DYNLT2B ELOA ELOC FASTKD4 IFT54 IPO5 ITPRID2 KPLCE NHERF1 NHERF2 NOAZFP NSD2 NSD3 NTAQ1 PEDS1-UBE2V1 RAD51 RAD51AP1 RAD51D RAD54B RAE1 RAF1 RAG1 RAG2 RAI1 RAI14 RALA RALBP1 RALGDS RALGPS1 RALY RALYL RAN RANBP1 RANBP2 RANBP9 RANGAP1 RAP1A RAP1B RAP1GAP RAP1GDS1 RAP2B RAPGEF2 RAPGEF3 RAPGEF4 RAPGEF5 RAPH1 RAPSN RARA RARB RARG RARS1 RARS2 RASA1 RASAL1 RASAL3 RASD2 RASEF RASGRP1 RASL10B RASL11B RASSF1 RASSF7 RAVER1 RB1 RB1CC1 RBBP4 RBBP5 RBBP6 RBBP7 RBBP8 RBCK1 RBFA RBFOX2 RBFOX3 RBIS RBL1 RBL2 RBM10 RBM12 RBM12B RBM14 RBM17 RBM22 RBM25 RBM26 RBM3 RBM33 RBM39 RBM41 RBM42 RBM47 RBM48 RBM4B RBM5 RBM7 RBM8A RBMS1 RBMX RBP1 RBPJ RBPMS RBPMS2 RBSN RBX1 RC3H1 RCBTB1 RCBTB2 RCC1 RCC2 RCHY1 RCN1 RCN2 RCN3 RCOR1 RCOR2 RD3 RDX REC8 RECQL RECQL4 REEP5 REL RELA RELB RELL1 RELN REPIN1 REPS1 REST RET RETREG1 REV3L RFC1 RFC2 RFC3 RFC4 RFX6 RGS1 RGS11 RGS12 RGS2 RGS20 RGS6 RGS7 RGS9 RGS9BP RHBDD1 RHNO1 RHOA RHOC RHOJ RHOQ RHOT1 RHOT2 RHOU RHOV RHOXF2 RHPN1 RIBC2 RIC8A RICTOR RIDA RIF1 RIMBP2 RIMS1 RIMS2 RIMS3 RIN1 RING1 RIOK1 RIOK3 RIOX2 RIPK1 RIPK2 RIPK3 RIPK4 RIT1 RLIM RMDN2 RNASE13 RNASEH1 RNF112 RNF123 RNF13 RNF138 RNF14 RNF170 RNF180 RNF181 RNF19A RNF19B RNF2 RNF20 RNF208 RNF220 RNF31 RNF4 RNF40 RNF41 RNF6 RNF8 RNPEP RNPS1 RO60 ROBO2 ROBO3 ROCK1 ROCK2 ROM1 ROPN1 RORB RORC RPA1 RPA2 RPA3 RPAP3 RPGRIP1L RPH3A RPIA RPL10 RPL10A RPL11 RPL12 RPL13 RPL13A RPL14 RPL15 RPL17 RPL18 RPL18A RPL19 RPL21 RPL22 RPL22L1 RPL23 RPL23A RPL24 RPL26 RPL26L1 RPL27 RPL27A RPL28 RPL29 RPL3 RPL30 RPL31 RPL32 RPL34 RPL35 RPL35A RPL36 RPL36A RPL36AL RPL37 RPL37A RPL38 RPL39 RPL4 RPL41 RPL5 RPL6 RPL7 RPL7A RPL8 RPL9 RPLP0 RPLP1 RPLP2 RPN1 RPN2 RPP25 RPP25L RPP30 RPP38 RPRD2 RPS10 RPS11 RPS12 RPS13 RPS14 RPS15 RPS15A RPS16 RPS17 RPS18 RPS19 RPS2 RPS20 RPS21 RPS23 RPS24 RPS25 RPS26 RPS27 RPS27A RPS28 RPS29 RPS3 RPS3A RPS4X RPS4Y1 RPS5 RPS6 RPS6KA1 RPS6KA2 RPS6KA3 RPS6KA5 RPS6KA6 RPS6KB1 RPS6KB2 RPS6KC1 RPS7 RPS8 RPS9 RPSA RPTOR RRAD RRAGB RRAS RRAS2 RRBP1 RRM1 RRN3 RRP1 RRP1B RRP7A RRP8 RS1 RSF1 RSL1D1 RSRC1 RTCB RTF1 RTKN RTKN2 RTL8C RTN1 RTN4 RTP2 RTRAF RUFY1 RUNDC1 RUNX1 RUNX2 RUNX3 RUSC1 RUVBL1 RUVBL2 RWDD1 RXFP1 RXRA RXRB RXRG RXYLT1 RYBP RYK RYR1 RYR2 S100A1 S100A10 S100A11 S100A12 S100A13 S100A16 S100A2 S100A3 S100A4 S100A6 S100A8 S100B S100P S100Z S1PR1 S1PR2 S1PR3 S1PR5 SAAL1 SACM1L SACS SAE1 SAFB SAFB2 SALL4 SAMHD1 SAMM50 SAP130 SAP18 SAP25 SAP30 SAPCD1 SARM1 SARS2 SART1 SART3 SATB1 SATB2 SAV1 SAXO5 SBDS SBSN SCAF1 SCAF8 SCAMP1 SCAMP3 SCAMP5 SCAND1 SCARA3 SCARB1 SCARB2 SCCPDH SCEL SCFD1 SCGB1A1 SCGB1D1 SCGN SCIN SCLT1 SCLY SCN1A SCN1B SCN2A SCN3A SCN3B SCN4A SCN4B SCN5A SCNM1 SCNN1A SCNN1B SCNN1G SCO2 SCOC SCP2 SCRIB SCRN1 SCTR SCYL1 SCYL2 SDAD1 SDC1 SDC2 SDC3 SDC4 SDCBP SDF4 SDHA SDHB SDHC SDK2 SEC11A SEC13 SEC14L1 SEC16A SEC22A SEC22B SEC23A SEC23B SEC23IP SEC24A SEC24B SEC24C SEC31A SEC61A1 SEC61A2 SEL1L SELENBP1 SELL SEMA3B SEMA3E SEMA4B SEMA4C SEMA4F SEMA4G SEMA7A SENP2 SENP3 SENP7 SEPTIN11 SEPTIN2 SEPTIN3 SEPTIN5 SEPTIN7 SEPTIN8 SEPTIN9 SERBP1 SERF1A SERP1 SERP2 SERPINB12 SERPINB6 SERPINF1 SERPING1 SERPINH1 SERTAD1 SERTAD3 SESN2 SESTD1 SET SETD1A SETD1B SETD7 SETDB1 SETDB2 SETMAR SETSIP SETX SEZ6L2 SF1 SF3A1 SF3A2 SF3B1 SF3B2 SF3B3 SF3B4 SF3B5 SF3B6 SFN SFPQ SFRP2 SFXN1 SFXN3 SFXN4 SGCA SGCB SGCD SGCE SGCG SGF29 SGO1 SGPL1 SGPP1 SGPP2 SGTA SGTB SH2D4A SH3D19 SH3GL1 SH3GL2 SH3GL3 SH3GLB1 SH3GLB2 SH3KBP1 SH3PXD2A SH3PXD2B SH3RF1 SHANK1 SHANK2 SHANK3 SHARPIN SHB SHC1 SHC4 SHCBP1 SHFL SHH SHISA9 SHMT2 SHROOM3 SIAH1 SIAH2 SIGIRR SIGLEC9 SIGMAR1 SIM2 SIN3A SIN3B SINHCAF SIPA1 SIPA1L1 SIPA1L3 SIRPA SIRT1 SIRT2 SIRT6 SIRT7 SIX1 SKA3 SKAP2 SKIL SKP1 SKP2 SLA SLAIN1 SLAMF1 SLAMF7 SLAMF9 SLC10A6 SLC10A7 SLC11A2 SLC12A2 SLC12A5 SLC14A2 SLC15A3 SLC15A4 SLC16A1 SLC16A3 SLC16A7 SLC17A7 SLC17A8 SLC17A9 SLC18A3 SLC1A1 SLC1A2 SLC1A3 SLC1A5 SLC1A6 SLC1A7 SLC20A1 SLC22A16 SLC22A2 SLC22A9 SLC23A1 SLC24A1 SLC25A1 SLC25A10 SLC25A11 SLC25A12 SLC25A13 SLC25A2 SLC25A22 SLC25A24 SLC25A3 SLC25A31 SLC25A4 SLC25A41 SLC25A47 SLC25A5 SLC25A6 SLC26A6 SLC2A1 SLC2A14 SLC2A3 SLC2A4 SLC2A5 SLC30A1 SLC30A3 SLC30A5 SLC30A7 SLC30A8 SLC32A1 SLC34A3 SLC35B2 SLC37A4 SLC38A1 SLC38A9 SLC3A2 SLC45A2 SLC47A1 SLC4A2 SLC4A4 SLC4A7 SLC5A5 SLC6A1 SLC6A12 SLC6A15 SLC6A2 SLC6A3 SLC6A4 SLC6A5 SLC6A9 SLC7A1 SLC7A14 SLC7A5 SLC8A1 SLC8A2 SLC9A1 SLC9A2 SLC9A3 SLC9A4 SLC9A5 SLC9A6 SLCO5A1 SLCO6A1 SLFN5 SLIRP SLIT2 SLK SLX4 SMAD1 SMAD2 SMAD3 SMAD4 SMAD7 SMAD9 SMAP1 SMARCA1 SMARCA2 SMARCA4 SMARCA5 SMARCAD1 SMARCB1 SMARCC1 SMARCC2 SMARCD1 SMARCD2 SMARCD3 SMARCE1 SMC1A SMC1B SMC2 SMC3 SMC4 SMC6 SMG1 SMIM1 SMIM3 SMIM5 SMN1 SMO SMPD4 SMS SMTNL2 SMU1 SMURF1 SNAI1 SNAI2 SNAP23 SNAP25 SNAP29 SNAP47 SNAP91 SNAPC4 SNAPIN SNCA SNCAIP SNCB SND1 SNIP1 SNN SNORC SNRNP200 SNRNP25 SNRNP40 SNRNP70 SNRPA1 SNRPB SNRPB2 SNRPC SNRPD1 SNRPD2 SNRPD3 SNRPE SNRPF SNRPG SNRPN SNTA1 SNTB1 SNTB2 SNTG1 SNTG2 SNUPN SNW1 SNX1 SNX16 SNX17 SNX2 SNX22 SNX24 SNX27 SNX3 SNX4 SNX5 SNX8 SNX9 SOAT1 SOCS1 SOCS2 SOCS3 SOCS4 SOCS7 SOD1 SOD2 SOD3 SON SORBS1 SORBS2 SORBS3 SORL1 SOS1 SOS2 SOST SOX1 SOX17 SOX2 SOX4 SOX5 SOX6 SOX7 SP1 SP100 SPACA1 SPAG1 SPAG17 SPAG4 SPAG5 SPAG9 SPANXN2 SPARC SPARCL1 SPART SPAST SPATA13 SPATA16 SPATA2 SPATA24 SPATA31E1 SPATA7 SPATC1L SPATS2 SPC24 SPC25 SPCS2 SPCS3 SPDL1 SPECC1 SPECC1L SPEF2 SPEG SPEN SPHK1 SPHKAP SPICE1 SPIN1 SPIN2B SPIRE2 SPMIP9 SPN SPNS1 SPOP SPP1 SPR SPRED1 SPRED2 SPRR1B SPRR2A SPRR3 SPRY1 SPTA1 SPTAN1 SPTB SPTBN1 SPTBN2 SPTLC1 SPZ1 SQLE SQOR SQSTM1 SRC SRCAP SRCIN1 SREBF1 SRF SRGAP2 SRGAP3 SRL SRM SRP14 SRP54 SRP68 SRP9 SRPK1 SRPK2 SRPRA SRPRB SRRM1 SRRM2 SRRM4 SRRT SRSF1 SRSF10 SRSF11 SRSF12 SRSF2 SRSF3 SRSF4 SRSF5 SRSF7 SRSF9 SS18 SS18L1 SSB SSBP1 SSBP2 SSBP3 SSH1 SSH2 SSH3 SSNA1 SSPN SSR1 SSR4 SSRP1 SST SSTR1 SSTR2 SSTR4 SSTR5 SSX2IP SSX3 SSX7 ST13 ST3GAL1 ST3GAL2 ST7 ST8SIA2 ST8SIA4 STAB2 STAC STAC2 STAC3 STAG3 STAM STAP2 STARD13 STARD7 STAT1 STAT2 STAT3 STAT5A STAT6 STAU1 STC2 STEAP3 STIM1 STIP1 STK10 STK11 STK17B STK24 STK25 STK26 STK3 STK32C STK33 STK38 STK39 STK4 STK40 STMN1 STMN2 STMN3 STN1 STOM STOML2 STON2 STRA6 STRADB STRAP STRBP STRIP1 STRIT1 STRN3 STT3A STT3B STUB1 STX10 STX11 STX12 STX16 STX17 STX19 STX1A STX1B STX2 STX3 STX4 STX5 STX6 STX7 STX8 STXBP1 STXBP2 STXBP3 STXBP5 STXBP6 STYXL1 SUCLA2 SUCLG1 SUCLG2 SUCO SUDS3 SUFU SUGT1 SULF1 SULT1A1 SULT2B1 SUMF2 SUMO1 SUMO2 SUMO3 SUN2 SUOX SUPT16H SUPT4H1 SUPT5H SUPT6H SUPV3L1 SURF4 SURF6 SUSD2 SUSD3 SUV39H1 SUZ12 SV2A SV2B SV2C SVIL SWAP70 SYAP1 SYBU SYCE1 SYCP1 SYCP2 SYK SYN1 SYN2 SYN3 SYNC SYNCRIP SYNDIG1L SYNE1 SYNE2 SYNGAP1 SYNGR4 SYNJ1 SYNJ2 SYNJ2BP SYNPO SYNPO2L SYP SYPL1 SYT1 SYT11 SYT13 SYT15 SYT17 SYT2 SYT3 SYT4 SYT5 SYT7 SYT9 SYTL1 SYTL2 SYTL3 SYTL4 SYVN1 TAB2 TAC1 TAC3 TACC2 TACO1 TACR3 TADA2A TADA2B TADA3 TAF10 TAF15 TAF1L TAF4 TAF7L TAF9 TAF9B TAFA3 TAFA4 TAGAP TAGLN TAGLN2 TAGLN3 TALDO1 TANC1 TANK TAOK1 TAOK3 TAPT1 TARBP2 TARDBP TARS1 TARS2 TAS2R4 TAS2R40 TAS2R41 TAS2R60 TAS2R7 TAT TATDN1 TAX1BP1 TAX1BP3 TBC1D10A TBC1D10B TBC1D15 TBC1D22B TBC1D30 TBC1D4 TBC1D7 TBC1D9B TBCB TBCD TBCE TBK1 TBL1X TBL1XR1 TBL3 TBP TBR1 TBX20 TBX21 TBX3 TBX5 TBXA2R TCAF1 TCEA2 TCEANC TCEANC2 TCERG1 TCF21 TCF25 TCF3 TCF4 TCF7 TCF7L1 TCF7L2 TCHHL1 TCHP TCL1A TCOF1 TCP1 TCP10L TCTA TCTN2 TCTN3 TDG TDO2 TDP1 TDRD3 TEAD3 TECR TEFM TELO2 TENM3 TENT4A TENT4B TENT5C TEPSIN TERF1 TERF2 TERF2IP TERT TES TESC TESPA1 TET2 TET3 TEX10 TEX101 TEX11 TEX13B TEX261 TEX28 TEX35 TF TFAP2A TFAP2D TFAP4 TFB2M TFCP2 TFCP2L1 TFDP3 TFE3 TFG TFIP11 TFPT TFRC TG TGFA TGFB1 TGFB1I1 TGFBR1 TGFBR2 TGIF1 TGIF2LX TGIF2LY TGM2 TGM3 TGOLN2 THAP1 THAP6 THAP7 THBS1 THOC1 THOC2 THOC3 THOP1 THRAP3 THRSP THSD7A THUMPD3 THY1 TIAL1 TIAM1 TIE1 TIGAR TIGD4 TIMELESS TIMM13 TIMM23 TIMM23B TIMM29 TIMM44 TIMM50 TIMM8A TIMM8B TIMM9 TIMP1 TIMP2 TINF2 TIPRL TIRAP TJAP1 TJP1 TJP2 TK1 TKT TLCD4 TLE1 TLE3 TLE4 TLE5 TLK1 TLN1 TLN2 TLNRD1 TLR1 TLR2 TLR4 TLR9 TLX3 TM4SF5 TM9SF2 TM9SF3 TMC1 TMC5 TMC7 TMCO1 TMED10 TMED2 TMED8 TMEM100 TMEM106A TMEM106B TMEM11 TMEM120A TMEM128 TMEM131 TMEM134 TMEM14B TMEM14C TMEM168 TMEM17 TMEM171 TMEM185A TMEM214 TMEM216 TMEM222 TMEM223 TMEM237 TMEM254 TMEM256 TMEM263 TMEM33 TMEM39A TMEM41A TMEM51 TMEM54 TMEM59L TMEM60 TMEM63A TMEM63B TMEM87A TMEM95 TMEM97 TMF1 TMIE TMOD1 TMOD2 TMOD3 TMOD4 TMPO TMPRSS11B TMPRSS13 TMTC1 TMX1 TMX4 TNF TNFAIP3 TNFAIP6 TNFRSF10B TNFRSF17 TNFRSF1A TNFSF10 TNFSF18 TNFSF8 TNIK TNIP2 TNK1 TNK2 TNN TNNC1 TNNI1 TNNI2 TNNI3 TNNT1 TNNT2 TNNT3 TNP1 TNP2 TNPO1 TNPO3 TNR TNRC18 TNRC6B TNS1 TNS2 TNS3 TOB1 TOE1 TOLLIP TOM1 TOM1L1 TOM1L2 TOMM20 TOMM22 TOMM40 TOMM70 TONSL TOP1 TOP1MT TOP2A TOP2B TOPBP1 TOPORS TOR1A TOR1AIP1 TOR1AIP2 TOX3 TP53 TP53BP1 TP53BP2 TP53TG3 TP63 TP73 TPBG TPCN2 TPD52 TPD52L2 TPI1 TPM1 TPM2 TPM3 TPM4 TPP1 TPP2 TPR TPRA1 TPRN TPST2 TPT1 TPTE TRA TRA2A TRA2B TRABD TRADD TRAF2 TRAF3 TRAF3IP2 TRAF3IP3 TRAF4 TRAF5 TRAF6 TRAK1 TRAK2 TRAP1 TRAPPC12 TRAPPC3 TRARG1 TRDMT1 TRERF1 TRIB2 TRIB3 TRIM17 TRIM2 TRIM21 TRIM25 TRIM27 TRIM28 TRIM29 TRIM3 TRIM32 TRIM33 TRIM37 TRIM41 TRIM43 TRIM44 TRIM45 TRIM46 TRIM54 TRIM55 TRIM63 TRIM69 TRIM9 TRIML2 TRIO TRIOBP TRIP11 TRIP13 TRIP6 TRIR TRMO TRMT1 TRMT10C TRMT112 TRMT2A TRMT61B TRO TROAP TRPA1 TRPC1 TRPC3 TRPC4 TRPC5 TRPC6 TRPM2 TRPM6 TRPM7 TRPS1 TRPV1 TRPV2 TRPV4 TRPV5 TRPV6 TRRAP TSC1 TSC22D1 TSEN54 TSFM TSG101 TSGA10IP TSHR TSKS TSN TSNARE1 TSNAX TSPAN14 TSPAN15 TSPAN7 TSPO TSPOAP1 TSR1 TSR2 TSSK4 TSTD2 TTC16 TTC21B TTC23 TTC23L TTC27 TTC28 TTC39A TTC4 TTC5 TTC7A TTI1 TTK TTLL1 TTLL10 TTLL11 TTLL12 TTN TTPAL TTYH2 TUBA1A TUBA1B TUBA1C TUBA3C TUBA3D TUBA3E TUBA4A TUBAL3 TUBB TUBB1 TUBB2A TUBB2B TUBB3 TUBB4A TUBB4B TUBB6 TUBB8 TUBE1 TUBG1 TUBGCP2 TUBGCP3 TUBGCP4 TUFM TULP1 TULP2 TWF1 TWF2 TXLNA TXLNB TXN TXNDC17 TXNDC5 TXNDC9 TXNIP TXNL1 TXNL4B TXNRD1 TYK2 TYRO3 TYROBP TYW3 U2AF1 U2AF2 U2SURP UACA UAP1 UBA1 UBA2 UBA3 UBA5 UBA52 UBA6 UBAC1 UBAP2 UBAP2L UBASH3A UBASH3B UBB UBC UBE2A UBE2B UBE2C UBE2D1 UBE2D2 UBE2D3 UBE2D4 UBE2E1 UBE2E2 UBE2E3 UBE2G1 UBE2G2 UBE2H UBE2I UBE2J1 UBE2J2 UBE2K UBE2L3 UBE2L6 UBE2M UBE2N UBE2O UBE2Q1 UBE2Q2 UBE2R2 UBE2S UBE2T UBE2U UBE2V1 UBE2V2 UBE2W UBE2Z UBE3A UBE3C UBE4A UBE4B UBFD1 UBIAD1 UBL4A UBN1 UBQLN1 UBQLN2 UBQLN4 UBR1 UBR3 UBR4 UBR5 UBR7 UBTF UBTFL1 UBXN1 UBXN10 UBXN8 UCHL1 UCHL3 UCHL5 UCK2 UFD1 UFL1 UFSP2 UGCG UGDH UGGT1 UHRF1 UHRF2 UIMC1 ULK2 UMPS UNC119 UNC13A UNC13B UNC13C UNC45A UNC93A UNC93B1 UNG UNK UPF1 UPK1A UPK1B UPK2 UQCC1 UQCC2 UQCR10 UQCRB UQCRC1 UQCRC2 UQCRFS1 UQCRQ URI1 UROD USE1 USF1 USF2 USH1C USH1G USH2A USHBP1 USO1 USP10 USP11 USP13 USP14 USP15 USP17L2 USP18 USP19 USP2 USP20 USP21 USP22 USP24 USP29 USP30 USP32 USP33 USP36 USP37 USP39 USP4 USP42 USP43 USP45 USP49 USP53 USP54 USP6NL USP7 USP8 USP9X UST UTP14A UTP14C UTP3 UTRN UVRAG UXS1 VAC14 VAMP1 VAMP2 VAMP3 VAMP4 VAMP5 VAMP7 VAMP8 VANGL1 VANGL2 VAPA VAPB VARS1 VASH2 VASN VASP VAT1 VAV1 VAV2 VAV3 VAX1 VCAM1 VCAN VCL VCP VCPIP1 VDAC1 VDAC2 VDAC3 VDR VEGFA VEGFC VEZF1 VEZT VGF VGLL4 VHL VIM VIP VIPAS39 VLDLR VMA12 VMAC VMP1 VN1R1 VNN1 VOPP1 VPS11 VPS13C VPS16 VPS18 VPS25 VPS26A VPS26B VPS33B VPS35 VPS39 VPS45 VPS4A VPS4B VPS50 VPS52 VPS54 VPS72 VRK3 VSIG10L VSIG4 VSNL1 VSTM4 VTA1 VTI1A VTI1B VTN VWA3B VWA8 VWC2 VWC2L VWF WARS1 WAS WASF1 WASF2 WASHC1 WASHC3 WASL WBP1 WBP2 WDFY1 WDFY2 WDFY3 WDFY4 WDHD1 WDR1 WDR12 WDR18 WDR26 WDR36 WDR41 WDR5 WDR6 WDR76 WDR77 WDR91 WDTC1 WFDC3 WHR1 WHRN WIPF1 WIPF2 WIPI2 WNK1 WNT1 WNT10B WNT3A WNT4 WNT5A WNT9A WNT9B WRAP73 WRNIP1 WSB1 WSB2 WT1 WTAP WWC1 WWC2 WWC3 WWOX WWP1 WWP2 WWTR1 XIAP XIRP1 XIRP2 XKR4 XKR9 XPA XPC XPNPEP1 XPO1 XPO5 XPO7 XPOT XRCC1 XRCC4 XRCC5 XRCC6 XRN1 XRN2 YAF2 YAP1 YARS1 YARS2 YBX1 YBX3 YES1 YIPF3 YKT6 YLPM1 YME1L1 YOD1 YPEL2 YPEL3 YPEL5 YTHDC1 YTHDC2 YTHDF1 YTHDF2 YTHDF3 YWHAB YWHAE YWHAG YWHAH YWHAQ YWHAZ YY1 ZACN ZAP70 ZBED1 ZBTB11 ZBTB18 ZBTB2 ZBTB21 ZBTB24 ZBTB26 ZBTB32 ZBTB33 ZBTB35 ZBTB40 ZBTB48 ZBTB49 ZBTB7A ZC3H10 ZC3H11A ZC3H15 ZC3H18 ZC3H7A ZC3HAV1 ZC3HAV1L ZCCHC17 ZCCHC7 ZDHHC12 ZDHHC13 ZDHHC17 ZDHHC5 ZEB1 ZER1 ZFAND5 ZFHX2 ZFHX3 ZFHX4 ZFP2 ZFP36 ZFP36L2 ZFP41 ZFPL1 ZFR ZFR2 ZFYVE16 ZFYVE9 ZG16 ZG16B ZGPAT ZIC1 ZIC3 ZIC5 ZKSCAN8 ZMAT2 ZMIZ1 ZMIZ2 ZMPSTE24 ZMYM1 ZMYM3 ZMYM5 ZMYND12 ZMYND19 ZMYND8 ZNF12 ZNF136 ZNF142 ZNF165 ZNF17 ZNF177 ZNF185 ZNF200 ZNF205 ZNF207 ZNF217 ZNF224 ZNF23 ZNF24 ZNF250 ZNF264 ZNF276 ZNF280C ZNF286A ZNF304 ZNF326 ZNF329 ZNF35 ZNF354A ZNF408 ZNF410 ZNF414 ZNF417 ZNF418 ZNF438 ZNF440 ZNF441 ZNF479 ZNF490 ZNF497 ZNF510 ZNF517 ZNF524 ZNF557 ZNF572 ZNF574 ZNF575 ZNF576 ZNF579 ZNF593 ZNF598 ZNF605 ZNF616 ZNF622 ZNF624 ZNF638 ZNF688 ZNF691 ZNF696 ZNF706 ZNF707 ZNF71 ZNF746 ZNF764 ZNF768 ZNF774 ZNF777 ZNF785 ZNF823 ZNF83 ZNF835 ZNRD2 ZNRF3 ZRANB1 ZRANB2 ZSCAN12 ZSCAN20 ZSCAN21 ZSCAN23 ZSCAN26 ZSCAN29 ZXDC ZYX ZZEF1 ZZZ3
